Gene lists read by software from the paper's tables and supplementary files (Rummagene). Names were converted to human gene symbols, whatever the organism studied; row order is not kept.

Genes (82): ABCA1, ABCA7, ABI3, ACE, ADAM10, ADAM17, ADAMTS1, AGRN, APH1B, APOC1, APOE, APP, BIN1, BLNK, CASS4, CCDC6, CD2AP, CD33, CELF1, CLNK, CLU, CR1, CTSB, CTSH, DGKQ, DOC2A, ECHDC3, EGFR, EPHA1, FERMT2, GRN, HAVCR2, HLA-DQA1, HLA-DRB1, HLA-DRB5, HS3ST1, ICA1, ICA1L, IL34, INPP5D, JAZF1, KAT8, LILRB2, LIME1, MADD, MAF, MAPT, MME, MS4A4A, MS4A6A, MYO15A, NCK2, NME8, NTN5, NYAP1, OTULIN, PICALM, PLCG2, PLEKHA1, PTK2B, RABEP1, RBCK1, RHOH, RIN3, RITA1, SCIMP, SHARPIN, SIGLEC11, SLC24A4, SORL1, SORT1, SPI1, SPPL2A, TMEM106B, TNIP1, TOMM40, TREM2, TSPAN14, TSPOAP1, USP6NL, WDR81, ZCWPW1
Column: media-1.docx-0-Gene

Genes (60): ABCA1, ABCA7, ABI3, ACE, ADAM10, ADAM17, ADAMTS1, AGRN, ANK3, ANKH, APH1B, APOE, APP, BIN1, BLNK, CASS4, CD2AP, CD33, CLU, CR1, CTSB, CTSH, DOC2A, FERMT2, GRN, HAVCR2, ICA1, IDUA, IL34, INPP5D, JAZF1, KAT8, LILRB2, MAF, MAPT, MME, MYO15A, NCK2, NME8, NTN5, PICALM, PLCG2, PLEKHA1, PTK2B, RBCK1, RHOH, SEC61G, SHARPIN, SIGLEC11, SLC2A4RG, SORL1, SORT1, SPPL2A, TMEM106B, TNIP1, TPCN1, TREM2, TSPAN14, WDR12, WDR81
Column: media-1.docx-0-Locus

Paper: PMC10827235
